Gene lists read by software from the paper's tables and supplementary files (Rummagene). Names were converted to human gene symbols, whatever the organism studied; row order is not kept.

Genes (16): CD40 CRHR1 CYP1A2 DPEP1 DRD2 GRM5 HTT IL11 ITIH3 NR3C1 NRG1 NRXN1 SLC39A8 TAOK3 TGFB1 TYR
Column: Table_11.XLSX-Table_S11-Table_S11_Additional_information_about_relevant_drug-gene_interactions; fgene-12-687687.nxml--Gene
Caption: 16 genes with drug-gene interactions of relation to OA and MD (Table 3 and **Supplementary Table 11**)  Click here for additional data file

Genes (38): ABT1 AMIGO3 AMT ANKK1 BSN BTN1A1 C1QTNF4 CDH13 DAG1 DCDC1 DRD2 FAM180B FOXP2 GMPPB GPX1 H2AC15 H2BC15 H4C12 IP6K1 KLHDC8B MST1 NICN1 NRXN1 PHF2 PRMT6 PSMC3 RHOA RNF123 SCYL1 SLC39A13 SPI1 STRA6 TCTA TRAIP UBA7 USP4 XRCC3 ZCCHC7
Column: Table_8.XLSX-Table_S9-Table_S8_Brain-area_expression_for_shared_osteoarthritis_major_depression_OA_MD_risk_genes
Caption: we assessed (cerebellar cortex, mediodorsal nucleus of the thalamus, striatum, amygdala, hippocampus, and neocortex) (**Supplementary Table 8**)  Click here for additional data file

Genes (41): ABT1 AMIGO3 AMT ANKK1 BSN BTN1A1 C1QTNF4 CDH13 CDHR4 CELF1 DAG1 DCDC1 DRD2 FAM180B FOXP2 GMPPB GPX1 H2AC15 H2BC15 H4C12 INKA1 IP6K1 KLHDC8B MST1 NICN1 NRXN1 PHF2 PRMT6 PSMC3 RHOA RNF123 SCYL1 SLC39A13 SPI1 STRA6 TCTA TRAIP UBA7 USP4 XRCC3 ZCCHC7
Column: Table_8.XLSX-Table_S9-Unnamed_8; Table_7.XLSX-Table_S8-Table_S7_Cell-type_specific_RNA_expression_for_shared_osteoarthritis_major_depression_OA_MD_risk_genes
Caption: we assessed (cerebellar cortex, mediodorsal nucleus of the thalamus, striatum, amygdala, hippocampus, and neocortex) (**Supplementary Table 8**)  Click here for additional data file

Genes (401): ABCB9 ABHD1 ABI2 ABL2 ABT1 ACBD4 ACTL8 ACVR1B ADGRA1 AMIGO3 AMN AMT ANAPC4 ANKK1 ANKS1B ANP32E AP3B1 APEH ARB2A AREL1 ARL6IP4 ASCC3 ASTN2 ATP5MG B3GLCT BACE1 BAG5 BLK BMAL1 BSN BSND BTBD18 BTN1A1 BTN2A1 BTN2A2 BTN3A2 C19orf38 C1QTNF4 C20orf173 C8orf74 CA14 CABP1 CACYBP CAMKV CARF CARM1 CC2D2A CCDC33 CCDC71 CCDC87 CCS CD40 CDH13 CDHR4 CDK10 CELF1 CELF4 CEP250 CHMP1A CIMIP7 CKB CLP1 CNTNAP2 CNTNAP5 COA8 COL11A1 COL11A2 COL27A1 COL2A1 COLGALT2 COMMD4 COMP COP1 COQ8A COX5A CPLX3 CPNE1 CPNE7 CPSF6 CRADD CRELD1 CRHR1 CSK CTNNA3 CTSK CTTNBP2 CUX1 CYP11A1 CYP1A1 CYP1A2 CYP20A1 DAG1 DCAKD DCC DCDC1 DEFB134 DEFB135 DEFB136 DENND1A DIABLO DLST DNM2 DPEP1 DRD2 DYNC1I1 DYNLT5 ECM1 EDEM2 EIF5B EIF6 EPHB2 ERBB4 ERGIC3 ERI1 ETV1 EYS FAM120A FAM167A FAM180B FAM219B FAM53A FCF1 FGF18 FNIP2 FOXP2 FTO GATA4 GDF5 GFI1 GLIS3 GMPPB GNAT1 GOLGA6D GPR52 GPX1 GRID2IP GRM5 GRM8 GTF2IRD1 H1-5 H2AC11 H2AC12 H2AC13 H2AC14 H2AC15 H2AC16 H2AC17 H2BC11 H2BC12 H2BC13 H2BC14 H2BC15 H2BC17 H3C10 H3C11 H3C12 H4C11 H4C12 H4C13 H4C9 HEXIM1 HMGN1 HMGN4 HPCAL4 HS6ST3 HSD17B8 HTT ICA1L IGSF6 IHO1 IL11 ILF3 INKA1 INPP4B IP6K1 IP6K3 ITGB6 ITIH3 ITIH4 KBTBD4 KCNQ5 KDELR2 KIF15 KLC1 KLF7 KLHDC8B KMT2A KMT5A LAMP5 LMAN1L LRFN5 LRP1B LRRC37B LRRC4 LSAMP LTBP1 MAPT MARK3 MED19 MEF2C MEGF11 METTL9 MFHAS1 MON1A MPHOSPH9 MPI MRPS14 MSRA MST1 MST1R MTCH2 MTCL2 MTMR9 MTRFR MUSTN1 MYRF NBEAL1 NCAM1 NCOA5 NDRG3 NDUFS3 NEGR1 NEUROG1 NF1 NFS1 NICN1 NKAPL NMT1 NPC1 NPM1 NR3C1 NRDC NRG1 NRXN1 NRXN2 NT5C1A NYAP2 OGFOD2 OLFM1 OMG OR2B2 OR2B6 OTUD7B PAX5 PCLO PDCD11 PGBD1 PHF2 PIEZO1 PINX1 PITPNM2 PLCD3 POGZ POU5F2 PPID PPP1R3B PRAG1 PRDM5 PREB PRG2 PRMT6 PROX2 PRR30 PRRT3 PRSS16 PSEN2 PSMB4 PSMC3 QTRT1 RAB27B RABGAP1L RAPH1 RAPSN RBFOX1 RBM12 RBM14 RBM14-RBM4 RBM4 RBM4B RBM5 RBM6 RBMS1 RERE REV1 RHOA RHOBTB1 RILPL2 RING1 RIOK3 RMC1 RNF123 RP1L1 RPEL1 RPP25 RSRC1 RUNX2 RXRB SACK1C SAMD5 SCAMP2 SCAMP5 SCYL1 SDK1 SEMA3F SEMA6D SGCZ SGIP1 SHANK3 SHISA9 SIRAL2 SKIDA1 SLBP SLC17A1 SLC17A3 SLC1A3 SLC25A13 SLC39A13 SLC39A8 SLC44A2 SLC4A1 SLITRK6 SMAD3 SMG6 SND1 SORCS3 SOX7 SPAG4 SPATA2L SPATA33 SPI1 SPRY2 SPTBN2 STRA6 STRBP SUDS3 SYNGR4 TACC3 TAFA5 TANGO2 TAOK3 TARS2 TCF23 TCF4 TCTA TENM2 TGFA TGFB1 THBS2 THRA TIFAB TMEM106B TMEM129 TMEM143 TMEM161B TMEM258 TMEM42 TMX2 TNFSF13 TNFSF15 TRAF3 TRAIP TRMT61A TSEN15 TSKU TTC12 TXNDC9 TYR UBA7 UBE4A UBTF ULK3 UQCC1 USP4 USP8 VPS9D1 VRK2 WDR12 XKR6 XRCC3 YIPF2 YLPM1 ZBTB34 ZCCHC7 ZDHHC21 ZKSCAN3 ZKSCAN4 ZKSCAN7 ZKSCAN8 ZNF165 ZNF184 ZNF197 ZNF276 ZNF35 ZNF445 ZNF502 ZNF660 ZNF852 ZSCAN12 ZSCAN16 ZSCAN31 ZSCAN9
Column: Table_10.XLSX-Table_S10-Table_S10_Full_gene_list_for_drug-gene_interaction_search
Caption: genes fit into more than one category, resulting in a total of 430 genes (**Supplementary Table 10**)  Click here for additional data file

Genes (721): ABCB9 ABI2 ABT1 ACADL ACADM ACP2 ACTMAP ADARB1 ADAT2 ADCY4 ADD2 ADGRG6 ADH7 ADNP2 ADSS1 AGBL2 AIG1 AK4 ALDH1B1 ALS2 AMBP AMIGO3 AMT AMY2B ANKK1 ANKS1A AP4E1 APEH APOB ARHGAP31 ARIH2 ARL14EP ARL4A ARL6IP4 ARPP19 ASNS ASPG ASPRV1 ASTN2 ASZ1 ATP2B1 ATP5MJ ATP6V0A2 ATRIP AVIL B3GNT4 B3GNT8 BAG5 BAK1 BANK1 BAZ2B BBOX1 BCAT1 BCKDHA BCL2L10 BCO2 BDH2 BDNF BIRC2 BMP8B BMPR2 BSN BTG1 BTN2A1 BTN2A2 BTN3A1 BTN3A2 BTN3A3 C10orf105 C14orf180 C18orf54 C1QTNF4 C1orf141 C3orf18 C3orf62 CACNA2D2 CAMKV CAMP CAP1 CARD19 CARF CARMIL1 CAV2 CCDC17 CCDC34 CCDC51 CCDC62 CCDC71 CCDC73 CCDC92 CCDC97 CCER1 CD2 CD207 CD28 CDC25A CDH8 CDHR4 CDK15 CDK2AP1 CEACAM21 CEACAM4 CELF1 CELSR3 CENPE CEP152 CEP290 CEP83 CHAC2 CIMIP7 CISD2 CKAP5 CKB CKS1B CLDN25 CLEC4F CLIP1 CMSS1 CNMD COA8 COL11A1 COL27A1 COL6A1 COL6A2 COL7A1 COX4I1 CPS1 CRADD CRYZ CSTPP1 CTDP1 CTH CTLA4 CTSC CUTA CYB561D2 CYP19A1 CYP20A1 CYP2A13 CYP2B6 CYP2S1 CYP2W1 DAG1 DALRD3 DAPP1 DCC DCDC1 DCN DDB2 DDIT4L DDX55 DENR DEPDC1 DIABLO DLX5 DLX6 DMAC2 DMXL2 DNAH10 DNAI4 DNAJB14 DNAJC24 DNAJC6 DOCK3 DPEP2 DPEP3 DRD2 DUSP6 DYNC1I1 DYNLT5 EEA1 EEPD1 EFNA5 EGR4 EID1 EIF2B1 EIF3B EIF3D EIF3M EIF5 ELAC1 ELAVL2 ELFN1 ELL ELP4 EMCN EPHB1 EPYC ERBB4 ERCC6L2 ERICH3 ERICH4 ETV1 EXOSC5 EYS FAM117B FAM120A FAM120AOS FAM180B FBXO33 FBXW12 FGD3 FGD6 FIGLA FKBP1C FLOT2 FNBP4 FNDC3A FOXP2 FPGT FPGT-TNNI3K FRMPD1 FSCB FSHB FSHR FUCA2 GABBR1 GADD45A GALNT1 GALNT4 GDAP2 GJE1 GLDN GMPPB GNAI2 GNAT1 GNB5 GNL3 GOLPH3L GPX1 GPX5 GPX6 GRAMD1C GRHPR GRM4 GRM5 GSTO1 GSTO2 GTF2A1L GTF2H3 H1-1 H1-3 H1-5 H1-6 H2AC11 H2AC12 H2AC13 H2AC14 H2AC15 H2AC16 H2AC17 H2AC4 H2AC8 H2AZ1 H2BC11 H2BC12 H2BC13 H2BC14 H2BC15 H2BC17 H2BC9 H3C1 H3C10 H3C11 H3C12 H3C2 H3C6 H3C7 H3C8 H4C1 H4C11 H4C12 H4C13 H4C2 H4C3 H4C5 H4C6 H4C7 H4C8 H4C9 HAO2 HCAR1 HCAR3 HEMK1 HEPACAM2 HERC5 HEYL HFE HIGD2A HIP1R HIVEP2 HMGA1 HMGN4 HNRNPUL1 HPCAL4 HSBP1L1 HSD3B2 HTR3B HYAL1 HYAL2 HYAL3 ICA1L ICOS IFI44 IFI44L IFI6 IFIT1 IFNE IFRD2 IGSF3 IHO1 IKZF2 IL12RB2 IL18 IL23R IMMP1L IMPDH2 INKA1 INO80D INPP5D INSL5 INTS1 IP6K1 IP6K2 IP6K3 IQCE IRAG1 ITGB2 ITPR3 IZUMO3 JAK1 KBTBD4 KCNA4 KCNG2 KDM2B KERA KIAA1549L KIF12 KIF18A KIF26A KITLG KLC1 KLHDC8B KLHL29 KMT5A KNTC1 KRTAP10-1 KYNU LAMB2 LAMP2 LANCL1 LDAH LEMD2 LEO1 LEPR LEPROT LGSN LHX8 LIN7C LMTK2 LOC102725191 LRFN1 LRFN5 LRP4 LRRC53 LRRC7 LRRIQ3 LSAMP LSMEM2 LTA4H LTBP1 LUM LY75 LYSMD2 MACF1 MACIR MAD1L1 MAD2L1 MADD MAFK MAML3 MAN1A2 MAP1LC3A MAP1LC3B2 MAP4 MAPK4 MAPK6 MAPKAPK3 MARK3 MAS1L MDFIC ME2 MET METAP2 METTL15 MEX3C MFSD2A MGST2 MIA MIA2 MIER1 MLN MLXIP MON1A MPHOSPH9 MPPED2 MRM2 MRO MRPL42 MSRA MST1 MST1R MTAP MTCH2 MTRFR MUC15 MX1 MYBPC3 MYBPH MYO5A MYO5C NBEAL1 NCAM1 NCF2 NCF4 NCKIPSD NDNF NDUFAF3 NDUFS3 NDUFS5 NEGR1 NEK3 NFKB1 NICN1 NINJ1 NKAPL NME6 NNMT NOP58 NOX4 NPEPPS NPRL2 NR1H3 NRP2 NRXN1 NT5C1A NTN4 NUDT1 NUDT12 NUDT3 NUDT4 NUMBL NUP160 OGFOD2 OLFM3 OLFM4 OR10C1 OR11A1 OR12D2 OR12D3 OR14J1 OR2B2 OR2B3 OR2B6 OR2H1 OR2H2 OR2J1 OR2J2 OR2J3 OR2W1 OR5V1 ORAI1 OXCT2 P4HTM PABPC4 PACSIN3 PAQR6 PAX5 PAX6 PBRM1 PCBP1 PCBP3 PCDH8 PCYOX1 PDCD6 PDE4B PEX3 PFKFB4 PGBD1 PHACTR2 PHF2 PHF3 PHGDH PICALM PITPNM2 PLA2R1 PLAGL1 PLEKHG7 PLET1 PLIN4 PLXNB1 POC1B POC1B-GALNT4 POFUT2 POLR1E POM121L2 PON1 PPIE PPP1R13B PPP1R3A PPP2R1B PPP3CA PPT1 PRDM5 PRKAR2A PRSS16 PRSS51 PSMC3 PSMG3 PTGER3 PTK2B PTP4A1 PTPMT1 PTPN23 PTPRD PTPRJ PTS PTTG1IP QRFPR QRICH1 RAB27B RAB38 RAPH1 RAPSN RASGRP3 RASSF1 RAVER2 RBFA RBM5 RBM6 RBMS1 RCN1 RD3L RFLNA RGL2 RHOA RILPL1 RILPL2 RLIG1 RNF123 RNPC3 ROR1 RSRC2 RTN1 SAMD5 SASH1 SBNO1 SCAND3 SCG3 SCGN SCIN SCOC SCUBE3 SDHAF3 SECISBP2L SEM1 SEMA3F SERBP1 SGIP1 SHISA5 SLC17A1 SLC17A2 SLC17A3 SLC19A1 SLC22A1 SLC22A15 SLC25A13 SLC25A20 SLC26A6 SLC35D1 SLC35G1 SLC39A13 SLC39A8 SLC66A2 SLC71A2 SLC9B1 SLC9B2 SLCO4C1 SLX9 SMAD4 SNRNP35 SNRPA SNRPG SNX8 SOCS2 SOFU1 SORCS1 SORCS3 SOX5 SPAM1 SPI1 SPINK8 STARD6 STXBP5 SUGT1 SUMO1 SUMO3 SUSD3 TAC1 TAF11 TBX15 TCF4 TCP11 TCTA TCTN2 TDRD15 TDRD9 TENT5C TES TEX12 TFEC TFPI2 TGFA TGFB1 THSD7A TIMCC TIPE3 TLR4 TMA7 TMED2 TMEM106B TMEM115 TMEM179 TMEM184A TMEM71 TMEM89 TMOD2 TMOD3 TMPRSS5 TMTC3 TNNI3K TRAIP TRAK2 TRAPPC10 TRAPPC6B TREX1 TRIM27 TRIM38 TRIM45 TRIT1 TRMT61A TRPM2 TSLIG3A TTC12 TTC27 TTF2 TUSC1 TUSC2 TXNL1 TXNL4A TYW3 UBA7 UBD UBE2D3 UBE2G2 UBE2N UCN2 UQCC2 UQCRC1 USP19 USP28 USP4 USP44 USP50 VEZT VPS33A VPS37B VPS50 VTA1 VTCN1 VWDE WDR12 WDR3 WDR6 WDR7 WLS WNK2 WT1 XRCC3 ZBTB16 ZBTB5 ZC3H11D ZCCHC7 ZCCHC8 ZDBF2 ZFYVE16 ZFYVE21 ZKSCAN3 ZKSCAN4 ZKSCAN8 ZMYND10 ZNF165 ZNF184 ZNF311 ZNF322 ZNF391 ZNF484 ZNF589 ZNF618 ZNF664 ZNF75D ZNF77 ZNF780A ZNF780B ZRANB2 ZSCAN12 ZSCAN16 ZSCAN23 ZSCAN31 ZSCAN9 ZW10
Column: Table_3.XLSX-Table_S3-Unnamed_8
Caption: annotated using various functional genomics data using FUMA, including eQTL, Hi-C, and positional mapping (**Supplementary Table 3**)  Click here for additional data file

Genes (42): ABT1 AMIGO3 AMT ANKK1 BSN BTN1A1 C1QTNF4 CDH13 CDHR4 CELF1 DAG1 DCDC1 DRD2 FAM180B FOXP2 GMPPB GPX1 H2AC15 H2BC15 H4C12 INKA1 IP6K1 KLHDC8B MST1 NICN1 NRXN1 PHF2 PRMT6 PSMC3 RHOA RNF123 SCYL1 SLC39A13 SPI1 STRA6 TCTA TRAIP UBA7 USP4 XRCC3 ZCCHC7 ZFYVE21
Column: Table_6.XLSX-Table_S7-Table_S6_Osteoarthritis_major_depression_OA_MD_risk_genes
Caption: 10–4. We summarized the top 20 risk genes in Table 2 (full list in **Supplementary Table 6**)  Click here for additional data file

Genes (40): ABT1 AMIGO3 AMT ANKK1 BSN BTN1A1 C1QTNF4 CDH13 CDHR4 CELF1 DAG1 DCDC1 DRD2 FAM180B FOXP2 GMPPB GPX1 H2BC15 INKA1 IP6K1 KLHDC8B MST1 NICN1 NRXN1 PHF2 PRMT6 PSMC3 RHOA RNF123 SCYL1 SLC39A13 SPI1 STRA6 TCTA TRAIP UBA7 USP4 XRCC3 ZCCHC7 ZFYVE21
Column: Table_6.XLSX-Table_S7-Unnamed_5
Caption: 10–4. We summarized the top 20 risk genes in Table 2 (full list in **Supplementary Table 6**)  Click here for additional data file

Paper: PMC8481820
